Paper: PMC11405993
Source: Rummagene, which extracts columns of genes from supplementary tables. Genes are given as human symbols even where the study used another organism, and not in the table's order.

Column: mmc6.xlsx-Pin-point_scramble_gRNA_Day_1-ID
Genes (92): ELAVL3, BFSP2, TNN, MMP12, ELOVL7, PTGS2, SCN3A, FCRL4, COL2A1, ZNF727, LRRC17, UCN, SERPINB2, IFIT1, NKPD1, FST, IL17A, CXCL12, ANKRD29, ADH4, SCN3B, CUX2, HIGD2B, TWIST1, CXCL11, FBXO2, IRX5, COXFA4L3, VEPH1, BPIFC, HBA1, ATP6V0A4, HOMER3, LILRB1, SEMA3B, KHDC1L, GPR179, H4C1, PAPPA2, MT1HL1, DQX1, MAFB, GPR4, H1-5, IL9, TNNC2, H2BC10, CTSL, LRRC75B, CCL20, CHST1, CACNA1I, EPX, ABLIM3, MT1M, HLA-A, TAC1, IFIT2, CLCA2, FAM90A15, HHIPL1, CST6, CXCL8, ESRP1, FCRLB, NHLRC1, FGF8, TSPAN2, ANKRD20A1, IFNG, GOLGA6B, ADRB2, TMEM88, STC1, ADAMTS7, ABCA1, GLI2, GDF15, FAM90A13, MGP, FAM81B, CDH1, MMP10, H1-4, SGK2, IFI44L, PPFIA2, ALPK2, H2BC6, SLC26A7, SFRP2, CCR9

Column: mmc6.xlsx-Pin-point_scramble_gRNA_Day_3-ID
Genes (72): PTGDR, FAIM2, GOLGA6B, FAM107A, MEX3A, FNDC5, H1-5, RNF223, MT3, IL9, FAM20C, TMPRSS2, NKX2-5, SPR, H4C4, FBXO17, H3C7, CXCL8, CCDC197, FADS6, SPACA7, RNF112, TMEM132C, GOLGA6A, RAP1GAP, DMGDH, ZNF501, CEND1, CXCL12, PLCB1, SLCO2B1, KISS1R, AICDA, STON2, SLC14A1, RGL3, MUC5B, SEPTIN5, POU5F1B, MMP12, GOLGA6C, CHD5, TOMM40, PRR23D1, NOG, TUBB8B, MTSS2, IGF2BP1, IFNG, SDK2, C1QTNF9B, SHISA9, CDH1, GALNT5, LOC107985876, NHS, CCR10, HEYL, C17orf113, MGAT5B, ODAPH, VNN1, GPA33, DIO2, RHOB, GOLGA6D, GPR150, PRSS57, SDC1, S1PR3, MEF2C, XKR5
